Paper: PMC8027469
Source: Rummagene, which extracts columns of genes from supplementary tables. Genes are given as human symbols even where the study used another organism, and not in the table's order.

Column: fgene-12-653051.nxml--Target_gene
Caption: The potential circRNAs that could be used as biomarkers in CC are shown in **Table 2**  The potential circRNAs that could be used as biomarkers in clinical application–FoxM1KIF20AAURKACNNM3, MACC1CBX8TCF-12PPP6CFUSTPX2SSBP1/CDK2/cyclin E1
Genes (7): CBX8 KIF20A AURKA TPX2 PPP6C FUS TCF12
